Paper: PMC10811984
Gene lists read by software from the paper's tables and supplementary files (Rummagene). Names were converted to human gene symbols, whatever the organism studied; row order is not kept.

Column: sj-pdf-1-jfm-10.1177_1098612X231178765.pdf-36-Unnamed_0
Genes (5): CLIC1, GPANK1, PRB3, BAG6, C6orf47
